Source: Rummagene, which extracts columns of genes from supplementary tables. Genes are given as human symbols even where the study used another organism, and not in the table's order.

Genes (13): SLC2A12, SLC2A11, SLC5A9, SLC2A10, SLC5A4, SLC5A2, SLC2A8, SLC2A4, SLC2A5, SLC5A1, SLC2A6, SLC2A1, SLC2A3
Column: nutrients-11-02432.nxml--Gene
Caption: GLUT3, GLUT4, GLUT5, GLUT6, GLUT8, GLUT10, GLUT11, GLUT12, SGLT1, SGLT2, SGLT3, and SGLT4; and **Table 1**  Skeletal muscle sugar transporters. Members of the facilitated glucose transporters (GLUT) and sodium-dependent glucose cotransporter (SGLT) families observed in human and rodent skeletal muscleGLUT1C2C12Mouse muscleL6 myotubesRat muscleGLUT3GLUT4GLUT5GLUT6GLUT8GLUT10GLUT11(slow-twitch fibers)GLUT12SGLT1SGLT2SGLT3SGLT4

Paper: PMC6835691
